Paper: PMC7395362
Gene lists read by software from the paper's tables and supplementary files (Rummagene). Names were converted to human gene symbols, whatever the organism studied; row order is not kept.

Column: 13058_2020_1322_MOESM2_ESM.xlsx-IFN-Gene_Symbol
Caption: Contiguous thick paraffin sections (**1**)  Additional file 2: Supplement Table 1. Lists of genes included within each gene expression signature analyzed to determine Active/Inactive, cAMP lipolysis, adipocyte browning, SASP, AST, IGF1, IGF1R, IFN, TGFβ, and CSR activity scores. Also indicated is their reference sources and method of score calculation
Genes (24): CXCL10 DDX60 HERC5 HERC6 IFI27 IFI44 IFI44L IFI6 IFIH1 IFIT1 IFIT2 IFIT3 ISG15 MX1 OAS1 OAS2 OAS3 OASL RIGI RSAD2 RTP4 SAMD9 STAT1 TAP1

Column: 13058_2020_1322_MOESM2_ESM.xlsx-TGFb-Gene_Symbol
Genes (29): COL1A2 COL3A1 COL6A1 COL6A3 COL8A1 CTNNB1 EPHB3 ICAM1 IGFBP2 IGFBP5 ITGB2 LAMA4 LRP1 LRRC17 MMP1 MMP11 MMP19 MMP2 MMP3 PAK2 PLAT RHOB RHOQ SERPINE1 SPARC TCF7L2 THBS1 THBS2 TIMP1

Column: 13058_2020_1322_MOESM2_ESM.xlsx-CSR-Gene_Symbol
Genes (236): ADAMTS1 ADD3 APOD APP ARHGAP12 ARHGEF3 ATP6V0A1 AXIN2 BBC3 BCCIP BCL6 BLTP1 BRCA2 BRIP1 C1S CAMLG CBX1 CCNG2 CCNL2 CCT5 CDC14B CDCA4 CDK2 CDKN1A CDKN1C CHEK1 CKLF CLCN6 CLIC2 CNTNAP1 COPS6 CORO1C COTL1 COX17 CPAP CRTAP CSF1 CST3 CTNS CTSF CYP27A1 DCK DCLRE1B DHFR DNM1 DPP7 DPYSL2 DUSP22 DUT EBNA1BP2 EEF1E1 EIF4EBP1 EIF4G1 ELOC EMP2 ENO1 EPHB1 F10 F3 FABP3 FADS1 FADS2 FCGRT FDPS FLNC FYCO1 FYRD1 GABARAPL1 GABBR1 GATM GGH GLS GNG11 GPLD1 GSN H2AZ1 HAS2 HDAC5 HECA HMGB1 HMGCS1 HMGN2 ID2 ID3 IDI1 IFRD2 IGBP1 IL1R1 IL6ST IL7R IMP4 INSIG1 IPO4 ITGA6 ITPKB JAG1 KIT KLHL5 LDB1 LDLR LIPA LMNB2 LOXL2 LPIN1 LRIG2 LRP1 LSM3 LSM4 LSS LUM LYAR MAF MAN1A1 MAP3K8 MAPRE1 MBP MCM3 MCM7 MEF2D MET MFGE8 MKKS MNAT1 MRPL12 MRPL37 MRPS16 MRPS28 MSN MT1F MT3 MTHFD1 MVD MXI1 MYBL1 MYBL2 MYCBP MYL6 NCOA3 NLN NME1 NUDT1 NUP107 NUTF2 OSBPL8 PA2G4 PAICS PBXIP1 PCSK7 PDAP1 PDK2 PFKP PFN1 PITPNC1 PKIG PLA2R1 PLAAT4 PLAUR PLD3 PLG PLOD2 PLXNB1 PNN POLE2 POLR3K POR PPIH PSMA7 PSMC3 PSMD12 PSMD14 PSMD2 PTPRU PTS RBM14 RBMX REV3L RFC3 RNASEH2A RNF138 RNF41 RPN1 RRM2B RUVBL1 SATB1 SCD SDC1 SELENBP1 SERPING1 SFTPB SLC16A1 SLC25A5 SLC35E2B SLC40A1 SLC5A3 SLPI SMS SMURF2 SNRPA SNRPA1 SNRPB SNRPC SNRPD1 SNRPE SQLE SQOR SRM SSR3 STK17A SVIL TAGLN TFPI2 TIMP2 TNFAIP2 TNFRSF12A TNFSF12 TNXB TOMM40 TP53INP1 TPI1 TPM1 TPM2 TRIM22 TUBG1 UAP1 UBE2J1 UMPS VAMP4 VDAC1 WBP2 WDHD1 WSB1 WSB2 WTAP ZNF219 ZNF83 ZNRD2

Column: 13058_2020_1322_MOESM2_ESM.xlsx-IGF_ligand_signature-Gene_Symbol
Genes (165): A2M ABCA8 ABI3BP ACACB ACTG2 ADD3 ADH1A ADH1B AFF3 ALDH2 ANXA1 AQP1 ARMCX1 AURKA BOC CALML3 CALML5 CAV1 CAV2 CAVIN1 CAVIN2 CBX2 CD248 CD36 CENPN CEP55 CFD CGNL1 CIDEA CILP CLDN5 CLEC3B COL15A1 COL17A1 COLEC12 COX7A1 CRYAB CX3CL1 CXCL12 CYBRD1 CYYR1 DCN DEPP1 DPT EBF1 EFEMP1 EGFLAM EGR2 EMCN ENPP2 EPAS1 F2RL2 FABP4 FBLN1 FBLN2 FHL1 FMO2 FZD4 G0S2 GHR GIMAP7 GNG11 GPAM GPC3 GPD1 GPIHBP1 GPX3 GSN GSTM3 HOXA5 HSD17B11 HTRA1 ID1 IGFBP6 IL33 INMT JAM2 JAM3 KCTD12 KIT KRT14 KRT15 KRT17 LAMA3 LDB2 LEP LHFPL6 LPL LRRC17 MAMDC2 MAOA MATN2 MELK MEOX1 MME MYLK NCAPG NDN NFIB NPY1R NTRK2 OAF OXTR PCDH18 PCOLCE2 PDE5A PDGFD PDGFRA PDGFRB PDGFRL PDK4 PGM5 PI16 PIGR PLAC9 PLSCR4 PODN PPARG PROS1 RBP7 RELN RERGL RGS2 RGS5 RNASE4 RPL13A S100A9 SCARA5 SCD SELENOP SEMA3C SFRP2 SGCE SH3BGRL2 SH3D19 SLC19A3 SLC7A5 SLIT2 SMOC2 SORBS1 SPARC SPARCL1 SPON1 SPP1 SPRY1 SRPX TACC1 TCIM TF TGFBR2 TGFBR3 THBS4 TMEM119 TMEM47 TPX2 TRIP13 TSHZ2 TSPAN7 TXNIP UBE2C VTCN1 VWF ZBTB16 ZFP36 ZNF521

Column: 13058_2020_1322_MOESM2_ESM.xlsx-IGFR_activation_signature-GeneSymbol_Updated_annotation_2016
Genes (787): AARS1 ABCD4 ABCF2 ACAA2 ACADSB ACAT1 ACAT2 ACKR3 ACLY ACOT7 ACSS3 ACTN1 ACTN4 ADAM2 ADAP1 ADARB1 ADCY1 ADD3 ADRM1 AEN AGPAT3 AKAP9 ALDH3A2 ALDH6A1 ALDH7A1 ALDOA ANG ANK3 ANKRA2 ANTKMT AP2S1 APAF1 APBB2 APEH APEX1 APPBP2 AQP3 ARB2A AREG ARHGAP32 ARID4A ARID5B ARIH2 ARMCX1 ARPC1B ARPC5L ARRB1 ASMTL ASNS ASPH ATAD2B ATG101 ATG14 ATG4A ATP2B4 ATP7A ATP8A1 ATP8A2 ATXN3 AUH AUNIP B3GALT4 BAK1 BAMBI BBS10 BBS9 BCL2 BCL6 BCS1L BDH2 BEGAIN BET1 BEX4 BIK BLNK BLVRB BMP7 BNIP3L BPTF BRWD1 BTG1 BTG3 C11orf24 C14orf93 C1GALT1C1 C1orf115 C2CD5 C9orf40 CA4 CACYBP CAMK2B CAMK2G CAND1 CAPN9 CARS1 CASK CAST CAV1 CBLB CCDC28A CCDC86 CCNA1 CCND3 CCNG1 CCNG2 CCP110 CD55 CDCA4 CDK19 CDK2 CDKN1A CEBPB CEBPG CEP63 CEP68 CHORDC1 CHST12 CHST15 CHUK CITED2 CKB CLMN CLN6 CLN8 CLPB CLTB CMC2 CNOT8 COL21A1 COL9A3 COMMD9 COPB1 COPS3 COQ8A CORO1A CPD CRELD2 CRIPT CRYL1 CRYZL1 CSRP1 CTDSP2 CTNNAL1 CTPS1 CTSC CTSF CTSV CXCR4 CYB561 CYBRD1 CYC1 CYCS CYP26B1 CYP27B1 DBF4 DBI DCAF11 DCAF6 DCPS DDIT3 DDIT4 DDX43 DEF8 DENND1A DEPTOR DHCR7 DHRS11 DHX40 DIAPH2 DIO1 DIRAS2 DMP1 DNAAF1 DNAJC9 DNMT3B DPM2 DPY19L4 DRAM1 DTNA DTYMK DUS1L DUSP12 DUSP5 DUSP6 DVL3 DYNC2H1 DYNC2LI1 EAPP EBP EED EFCAB11 EFHD1 EFHD2 EFNA1 EGR3 EHHADH EIF2AK1 EIF2B3 EIF2S1 EIF3J EIF4EBP1 ELF3 ELOVL2 ELOVL6 EMC9 ENDOG ENTPD6 ENTR1 EPHX2 ERBB3 ERBB4 ERCC5 ERMAP ETNK2 ETV5 EXD2 EXOC1 EXOSC8 EZH2 F12 FABP5 FADS3 FAH FAM110B FAM111A FAM114A1 FAM149B1 FANCF FAXDC2 FBN2 FBXL4 FBXO3 FBXO5 FDFT1 FDPS FERRY3 FEZ1 FGF13 FGFR2 FHL1 FHL2 FLNA FMO5 FOS FOXN3 FOXO1 FPGS FRAT1 FRAT2 FRY FSCN1 FUBP1 FUCA1 FXYD3 FYCO1 FZD2 G6PD GABARAPL2 GABPB1 GAL GALC GALE GART GCHFR GEMIN2 GFUS GINS1 GLRX GLRX2 GLT8D1 GLUL GMPR2 GNA14 GNS GOLGB1 GOLPH3L GPR137B GPRC5A GRB10 GRB14 GRK2 GRN GRWD1 GSAP GTF2IRD2B GUCY1B1 GUSB H1-2 H2AC8 H2AZ1 H2BC5 HAUS7 HBP1 HCFC2 HEATR3 HEATR6 HECA HERC6 HGH1 HMBS HMGCL HMGCS1 HMOX2 HNMT HOMER2 HPCAL1 HPRT1 HSD17B6 HSPH1 HTR2C IARS1 ICE2 ICMT IDI1 IFITM1 IFRD1 IFRD2 IGBP1 IGF2BP2 IGSF3 IL1R1 IL1RAP IL27RA IL6ST INSIG1 INSR IP6K2 IPO4 IRAK1 IRF3 IRS1 IRS2 ISG15 ITGAE ITGB1BP1 ITGB5 ITM2B JADE3 JAK1 JHY KANSL1L KCNJ8 KCNMA1 KCNN2 KCTD5 KDM3A KDM7A KHNYN KIAA0513 KIF3C KIFAP3 KIZ KLC1 KLHDC2 KLHL24 KLHL7 KPNA1 KRCC1 KREMEN2 LAD1 LAMB1 LANCL1 LARGE1 LDLR LDLRAD4 LETMD1 LGALS8 LHFPL2 LIMA1 LMBRD1 LMCD1 LMO2 LONP1 LOXL1 LOXL2 LRIG1 LRP8 LRRC59 LSG1 MAGED2 MAGOHB MAK16 MALL MANBA MAOA MAP1B MAP3K8 MAP7D1 MAPK9 MAPKAPK5 MARF1 MBTPS1 MCCC1 MCM10 MED23 METRN MGP MIA3 MID1IP1 MINDY1 MKRN1 MLLT11 MLPH MME MMP10 MORC4 MRM2 MRPL12 MRPL28 MRPL4 MRPL58 MRPS18A MSMB MT1X MTG1 MTRR MTUS1 MVD MXI1 MYB MYBL2 MYCL MYO19 MYOF N4BP2L1 NAA10 NAGPA NAT1 NAV2 NBAS NBR1 NCOA2 NCOA4 NDRG1 NEDD4L NEK7 NELL2 NFIB NIBAN1 NME5 NMI NNT NOC2L NOC4L NOP16 NPY1R NPY5R NR2C1 NR2F2 NREP NRGN NRIP1 NRP1 NSUN5 NUDT2 NUP155 NUP205 NUPR1 NXPH4 NXT1 OFD1 OPN3 OPTN ORAI3 ORC6 OSBPL1A OSBPL9 P2RY2 PA2G4 PACSIN3 PAK1IP1 PALMD PAM16 PAQR4 PARP2 PARP4 PARVA PBX1 PBXIP1 PCBP4 PCK2 PCMTD2 PCNX4 PCTP PCYT2 PDCD5 PDK2 PDLIM7 PDSS1 PEA15 PEX1 PEX11A PFKP PGAP6 PGCKA1 PGM3 PHF3 PHGDH PHLDA2 PIGA PIGP PIGV PIK3C3 PIK3CA PIK3IP1 PINK1 PKP3 PKP4 PLCL1 PLIN2 PLOD3 PLSCR4 PMM2 PMP22 PMPCB PNP PNRC1 PNRC2 POF1B POLA2 POLD2 POLE2 POLR3K POT1 PPIF PPM1E PPME1 PPOX PPP1R14B PPP1R3D PPP3R1 PPT1 PRCP PRMT2 PRNP PROS1 PRPF3 PRR3 PRUNE1 PSD3 PSD4 PSMC3IP PSPH PTGER3 PTGER4 PTPN13 PTPN2 PYCR1 QKI RAB29 RAB40B RAB9A RAD54B RAI2 RALBP1 RALGPS1 RALY RAMP1 RAPGEF4 RB1CC1 RBL1 RBM7 RCBTB1 RCBTB2 RDH11 REPS2 RESF1 RETREG1 RETREG2 REXO2 RFC3 RFC5 RFK RFX5 RHOBTB1 RIN2 RLN2 RNASE4 RNASEH1 RNF103 RNF187 RNF216 RPL39L RPS6KA3 RPS6KA4 RPS6KB2 RRAGB RRP15 RRP7A RSBN1 RTN2 RUFY1 RWDD2A S100A8 SAC3D1 SAP18 SCD SCUBE2 SEC61A2 SECISBP2L SELENBP1 SELENOP SENP3 SERINC1 SERPINA3 SERPINB1 SFN SGMS1 SH3BP5 SH3YL1 SHMT2 SIDT2 SIRT1 SLC10A3 SLC1A2 SLC1A5 SLC24A1 SLC24A3 SLC25A1 SLC25A10 SLC25A11 SLC25A28 SLC25A32 SLC27A6 SLC29A1 SLC29A3 SLC2A10 SLC31A1 SLC35D2 SLC39A14 SLC39A4 SLC3A2 SLC52A2 SLC6A8 SLC7A1 SLC7A11 SLC7A5 SLCO4A1 SLCO4C1 SMARCE1 SMCO4 SMG5 SMPDL3A SNRPA1 SNX1 SNX10 SOCS1 SOCS2 SORL1 SOS2 SOX3 SP100 SP110 SPAG1 SPATA7 SPHK1 SPRY1 SPSB3 SPTLC2 SREBF2 SRM SRRD ST6GALNAC2 STIMATE STIP1 STON1 STUB1 STXBP3 SUSD4 SYF2 SYNGR1 SYNRG TAGLN2 TARS1 TBC1D15 TBC1D19 TBC1D5 TBC1D9 TCEAL1 TCF7L1 TCOF1 TDRD7 TEDC2 TFPI TGFBI THADA THG1L THNSL1 TIMM44 TIMM8B TIMP3 TK1 TMC6 TMEM106B TMEM131L TMEM135 TMEM187 TMEM222 TMEM254 TMEM59 TMT1A TMX2 TNFRSF11B TNFRSF12A TNIK TOM1L1 TOMM40 TOR3A TOX3 TPK1 TPP1 TRAPPC6A TRIB3 TRIM14 TRIM2 TRIM8 TRMT1L TSPAN12 TSPAN15 TSR1 TTC13 TTC23 TTC33 TUBA1B TUBA1C TUBA4A TUBB TUBB3 TUBB6 TUBG1 TYRP1 UBE2I UBE2M UBE2S UBE3B UCHL3 ULK2 UPK1A USP5 VARS1 VAV3 VCPKMT VDR VEGFA VPS41 VPS4B VRK1 VRK3 WARS1 WASHC3 WDHD1 WDR1 WDR18 WDR19 WDR45 WDR48 WDR62 WDR70 WDR74 WIPF1 WIPI1 WIPI2 XPC XPOT YARS1 YBX2 YIF1A YPEL1 YPEL5 YRDC ZBED8 ZBTB10 ZDHHC7 ZFYVE26 ZHX2 ZKSCAN4 ZNF227 ZNF277 ZNF302 ZNF318 ZNF32 ZNF33B ZNF345 ZNF350 ZNF394 ZNF473 ZYX

Column: 13058_2020_1322_MOESM2_ESM.xlsx-cAMP-LPL
Genes (96): ACER2 ACSL4 ADAMTS4 AQP3 ATP1B3 B4GALT1 BASP1 BDKRB1 BDKRB2 BZW1 C11orf96 CCR7 CD55 CHD1 CXCL1 DIO3 DNASE1L3 DUSP1 DUSP4 EIF2AK3 ENPEP EREG FCER1G FGF18 FGF7 FGFR1 FOS FOXC1 GALNT2 GAS1 GFPT2 GK GPRC5A HAS1 HOMER1 ID4 IDI1 IGF1R IGFBP4 IL18R1 IL33R IL6 INHBA ISG15 ISG20 ITPRIP JARID2 KLF9 LIMS1 MAN2A1 MAPK4 MCF2L MN1 MSX1 MSX2 NECTIN1 NHS NPTX1 ODC1 PAPPA PCK1 PCP4L1 PCSK1 PDE10A PDE3A PDE3B PDE4D PDK4 PID1 PNP POLR2A PRKAR1A PRPS2 PTP4A1 RGL3 RGS2 RHOB SCG2 SH3BP5 SH3PXD2B SLC1A2 SLC22A5 SLC6A17 SLC7A5 SOX9 ST3GAL5 STC1 TACC1 TGM2 TMEM184A TOB1 TUBB2A TWIST2 USP2 WNT5A ZBTB38

Column: 13058_2020_1322_MOESM2_ESM.xlsx-SASP-Gene_Symbol
Genes (44): ANG AXL CCL13 CCL16 CCL2 CCL20 CCL26 CCL3 CCL8 CSF2 CXCL1 CXCL2 CXCL3 CXCL8 FAS FGF2 FGF7 HGF ICAM1 ICAM3 IGFBP1 IGFBP2 IGFBP4 IGFBP6 IL11 IL13 IL15 IL1A IL1B IL6 IL6R IL6ST IL7 KITLG LEP MIF OSM PGF PLAUR TIMP2 TNFRSF10C TNFRSF11B TNFRSF1A TNFRSF1B

Column: 13058_2020_1322_MOESM2_ESM.xlsx-AST-Gene_Symbol
Genes (15): ATG16L1 BNIP3 CAV1 CTSB DRAM1 E2F1 HIF1A LAMP2 MAP1LC3B MAPK8 NFKB1 PRKAA1 PRKAA2 STK11 TP73

Column: 13058_2020_1322_MOESM3_ESM.xlsx-All_Calls-hugo
Caption: the KTB RNAseq data present in both hotspot databases are provided in Supplement Table **2**  Additional file 3: Supplement Table 2. RNAseq cancer gene hotspot mutations detected in 151 KTB samples. Sheet 1 identifies the > 5100 unthresholded cancer mutation hotspot calls from the KTB RNAseq analysis occurring in the combined set of MSK-IMPACT curated cancer hotspot clinical targets [10] and the experimentally determined RNAseq identified set of expressed cancer gene hotspot mutations within > 6700 normal GTEx human tissue samples as recently described [11]. Sheet 2 (“normal_breast_rna.getz_list.092”) lists only those > 1760 cancer gene hotspot mutations from sheet 1 meeting the threshold mutation likelihood score > 5, while sheets 3 and 4 list the thresholded hotspot mutations according to F and P sample batches with each sample phenotyped as either Active or Inactive. Sheet 5 is a sample key mapping all KTB identification numbers, barcodes, and UUID numbers pertaining to the RNAseq results and cancer gene hotspot mutation calls. Of note, Fig. 2 panels (“Breast sample scatterplots and TumorMaps of RNA expressed cancer hotspot mutations”) include plots derived from the curated and thresholded hotspot mutations as listed in sheet 2
Genes (144): ABL1 AKT1 APC ARID1A ARID2 ASXL1 ATM ATP1A1 ATRX AXIN1 B2M BAP1 BCL6 BCOR BCORL1 BIRC3 BRAF CARD11 CASP8 CBLB CDC73 CDH1 CDK12 CDK4 CIC CNOT3 CREBBP CSF3R CTCF CTNNB1 CUX1 CYLD DDR2 DDX3X DICER1 DNMT3A DROSHA EGFR EP300 EPAS1 ERBB2 ERBB3 ERBB4 ERCC3 ERCC4 ESR1 FANCE FAT1 FAT4 FBXW7 FGFR2 FOXA1 FUBP1 GNA11 GNAQ GPC3 GRIN2A H3-3A H3C2 HNF1A HRAS IDH1 IDH2 IL7R JAK1 KDM5C KDM6A KDR KEAP1 KIT KLF6 KMT2C KMT2D KRAS LZTR1 MAP2K1 MAP2K2 MAP2K4 MAP3K1 MAPK1 MED12 MEN1 MET MLH1 MPL MSH6 MTOR NCOR1 NCOR2 NF1 NF2 NFE2L2 NRAS NT5C2 PBRM1 PDGFRA PIK3CA PIK3R1 PLCG1 PMS2 POLE POT1 PPM1D PPP2R1A PPP6C PRDM1 PREX2 PTPN11 PTPN13 PTPRB PTPRC PTPRT RAC1 RAD21 RB1 RHOA RNF43 RPL10 RPL5 SDHB SETBP1 SETD2 SF3B1 SMAD2 SMAD3 SMAD4 SMARCB1 SPOP STAG2 STAT3 STK11 TBL1XR1 TET2 TGFBR2 TP53 TP63 TRRAP TSC2 U2AF1 USP8 VHL WRN XPO1 ZFHX3

Column: 13058_2020_1322_MOESM3_ESM.xlsx-normal_breast_rna_getz_list_092-hugo
Genes (103): ABL1 APC ARID1A ASXL1 ATM ATP1A1 ATRX AXIN1 B2M BAP1 BCL6 BCOR BCORL1 BRAF CARD11 CASP8 CBLB CDH1 CDK12 CIC CREBBP CSF3R CTCF CTNNB1 CUX1 DDX3X DICER1 DNMT3A EGFR EP300 EPAS1 ERBB2 ERBB3 ERBB4 ERCC3 FAT1 FAT4 FBXW7 FGFR2 FUBP1 GNA11 GRIN2A H3-3A HNF1A HRAS IDH1 IL7R JAK1 KDM6A KDR KEAP1 KMT2C KRAS LZTR1 MAP2K1 MAP2K4 MED12 MET MPL MTOR NCOR1 NF1 NF2 NFE2L2 NT5C2 PBRM1 PDGFRA PIK3CA PIK3R1 PLCG1 PMS2 POLE POT1 PPM1D PPP2R1A PPP6C PRDM1 PREX2 PTPN11 PTPN13 PTPRB PTPRT RAC1 RB1 RHOA RNF43 RPL10 RPL5 SETBP1 SETD2 SF3B1 SMAD2 SMAD4 SPOP STAG2 TGFBR2 TP53 TP63 TRRAP TSC2 U2AF1 USP8 XPO1

Column: 13058_2020_1322_MOESM3_ESM.xlsx-F_batch-hugo
Genes (98): ABL1 APC ARID1A ASXL1 ATM ATP1A1 ATRX AXIN1 B2M BAP1 BCL6 BCOR BCORL1 BRAF CARD11 CASP8 CBLB CDH1 CDK12 CIC CREBBP CSF3R CTCF CTNNB1 CUX1 DDX3X DICER1 DNMT3A EGFR EP300 EPAS1 ERBB2 ERBB3 ERBB4 ERCC3 FAT1 FBXW7 FUBP1 GNA11 GRIN2A H3-3A HNF1A HRAS IDH1 IL7R JAK1 KDM6A KDR KEAP1 KMT2C LZTR1 MAP2K1 MAP2K4 MED12 MET MPL MTOR NCOR1 NF1 NF2 NFE2L2 NT5C2 PBRM1 PDGFRA PIK3CA PIK3R1 PLCG1 POLE POT1 PPM1D PPP2R1A PPP6C PRDM1 PREX2 PTPN11 PTPN13 PTPRB PTPRT RAC1 RB1 RHOA RNF43 RPL10 RPL5 SETBP1 SETD2 SF3B1 SMAD2 SMAD4 SPOP STAG2 TGFBR2 TP53 TP63 TRRAP TSC2 USP8 XPO1

Column: 13058_2020_1322_MOESM3_ESM.xlsx-P_batch-hugo
Genes (43): APC ARID1A ATM BRAF CASP8 CDH1 CIC CREBBP CTNNB1 DICER1 EP300 ERBB2 FAT4 FBXW7 FGFR2 IL7R KDM6A KEAP1 KMT2C KRAS LZTR1 MAP2K1 MAP2K4 MET NCOR1 NF1 NF2 NFE2L2 PBRM1 PIK3CA PMS2 POT1 PTPN11 PTPRB PTPRT RPL5 SETD2 SF3B1 SMAD4 SPOP STAG2 TP53 U2AF1
